Gene lists read by software from the paper's tables and supplementary files (Rummagene). Names were converted to human gene symbols, whatever the organism studied; row order is not kept.

Genes (156): ABHD2, ADGRE2, ADGRG3, AGPAT2, AIF1, ALOX5AP, ANG, ANO10, ANXA1, ARG2, ASAP3, ASRGL1, B3GNT3, B4GALT5, BATF3, BNIP5, C19orf38, C3AR1, C5AR1, C5AR2, CAST, CCL23, CD14, CD300LF, CD33, CDA, CDS2, CERS4, CFD, CHI3L1, CHIT1, CHKA, CLEC7A, CMIP, CORO2A, CPT1A, CSF2RA, CXCL16, DAGLB, DAPP1, DENND11, EGFL7, ELL2, ERG, ETV6, FAH, FOLR1, GADD45B, GALK1, GLRX, GRB2, GRN, HIP1, HK3, HLX, HMOX1, HS6ST1, ICAM2, ICAM3, IFITM1, IL18, IL18RAP, IL1R2, IL1RAP, ITM2B, LONRF3, LRG1, LTF, LYN, MAOB, MAP3K9, MBOAT7, MICALL2, MIDN, MMP25, MMP8, MSRB1, MXD1, MYD88, NAAA, NCF1, NFKBIE, NHSL2, NIBAN1, OSCAR, P2RY13, PDXK, PFKFB4, PGD, PHKA2, PLAUR, PLIN3, PLIN5, PPP1R3B, PTGIR, RAB11FIP4, RAB11FIP5, RAB20, RAB31, RAB3D, RELT, RETN, RGS2, RHOC, RIPK3, RNASE6, RNF19B, RUFY4, RUSC2, S100A12, S100A8, S100A9, SDR42E1, SELL, SERPINB8, SH3PXD2B, SIGLEC5, SLC16A3, SLC25A28, SLC2A3, SLC2A6, SLC36A4, SLC39A1, SLC45A4, SMAD9, SMAP2, SNX24, SOCS3, SOD2, SSH2, ST3GAL4, STAT5B, STEAP4, TACC3, TALDO1, TBC1D2, TCIRG1, TCN1, TEC, TGM1, TGM6, TINAGL1, TLR2, TLR4, TMEM106A, TMEM92, TNFRSF1A, TNFRSF1B, TREM1, TREX1, TSPO, TTC13, UBA7, UPP1, VDR, WDFY1
Column: 12864_2014_6126_MOESM9_ESM.xlsx-Additional_file_5-Unnamed_1
Caption: refined set of candidate genes within these two modules are provided in Additional file **9**  Additional file 9: Network properties of the refined set of Salmonella shedding associated genes. Excel file contains the gene significance, module membership and network connectivity measures for the refined set of genes identified as both associated with Salmonella shedding before inoculation and differentially expressed at day 2 post inoculation. (XLSX 29 KB)

Genes (185): ABHD2, ADGRE2, ADGRG3, AGPAT2, AIF1, ALOX5AP, ANG, ANO10, ANXA1, ARG2, ASAP3, ASRGL1, B3GNT3, B4GALT5, BASP1, BATF3, BNIP5, C19orf38, C3, C3AR1, C5AR1, C5AR2, CAPN3, CAST, CCL23, CD14, CD300LF, CD33, CDA, CDS2, CERS4, CFD, CHI3L1, CHIT1, CHKA, CLEC7A, CMIP, CORO2A, CPT1A, CSF2RA, CSTA, CXCL16, CXCR2, DAGLB, DAPP1, DBN1, DENND11, DHRS9, EGFL7, ELL2, ERG, ETV6, FAH, FCN1, FKBP15, FLVCR2, FOLR1, FOSL2, GADD45B, GALK1, GLRX, GRB2, GRN, HIP1, HK3, HLX, HMOX1, HS6ST1, ICAM2, ICAM3, IL18, IL18RAP, IL1R2, IL1RAP, ITM2B, LILRA6, LONRF3, LRG1, LRPAP1, LTF, LYN, MAOB, MAP3K9, MAPKAPK2, MBOAT7, MICALL2, MIDN, MMP25, MMP8, MSRB1, MXD1, MYD88, NAAA, NCF1, NFKBIE, NHSL2, NIBAN1, NRG1, ORAI2, OSCAR, P2RY13, PDXK, PFKFB4, PGD, PHKA2, PILRA, PLAUR, PLIN3, PLIN5, PLPPR2, POGLUT1, PPP1R3B, PTGIR, RAB11FIP4, RAB11FIP5, RAB20, RAB31, RAB3D, RELT, RETN, RGS2, RHOC, RIPK3, RNASE6, RNF19B, RSPH10B2, RUFY4, RUSC2, S100A12, S100A8, S100A9, SDR42E1, SEL1L3, SELL, SERPINB8, SESN2, SH3PXD2B, SIGLEC14, SLC16A3, SLC25A28, SLC26A6, SLC2A14, SLC2A6, SLC36A4, SLC39A1, SLC45A4, SMAD9, SMAP2, SNX24, SOCS3, SOD2, SQOR, ST3GAL4, STAT5B, STEAP4, SULT1A4, TACC3, TALDO1, TAP2, TBC1D2, TBXAS1, TCIRG1, TCN1, TEC, TGM1, TGM6, TIMP2, TINAGL1, TLR2, TLR4, TMEM106A, TMEM92, TNFAIP6, TNFRSF1A, TNFRSF1B, TNFSF13, TREM1, TREX1, TSPO, TTC13, UBA7, UNC93B1, UPP1, VDR, WDFY1
Column: 12864_2014_6126_MOESM9_ESM.xlsx-Additional_file_5-Unnamed_2

Genes (83): ACSL1, ACSL4, ADAM8, ALOX5, ALPK1, ANKRD22, ARV1, ATF3, BCL2A1, BCL2L15, BMX, C4BPA, CASP1, CASP4, CCR1, CCRL2, CD47, CD84, CDKN2D, CHMP4B, CNDP2, CYB561D1, DNAJA1, DTX3L, EMC3, FAM47E-STBD1, FBXL5, FFAR2, GK, GNG10, GPCPD1, GYG1, IFIT3, IFNGR1, IGSF6, IL15, IQSEC1, ISG20, KHNYN, LAMP1, LAPTM4A, LMNB1, LONRF1, LTB4R, LY96, MAPK14, MARCKS, MEGF9, MSL3, NFKBIA, NIN, PADI3, PADI4, PAK1, PAM, PDE4B, PGK1, PLA2G4A, PSTPIP1, PTPRJ, RNASE4, RNF13, RNF149, RNF170, RP2, SDCBP, SERPINB1, SGMS1, SLC22A15, SLC36A1, SLC39A8, SNX10, SRGN, TBC1D8B, TKT, TNFRSF21, TNFSF13B, TPST1, TSPAN2, TUT7, TXN, WIPI1, ZNFX1
Column: 12864_2014_6126_MOESM9_ESM.xlsx-Additional_file_5-Unnamed_11

Genes (93): ACSL1, ACSL4, ADAM8, ALOX5, ALPK1, ANKRD22, ARV1, ATF3, BCL2A1, BCL2L15, BCL6, BMX, C4BPA, CASP1, CASP4, CCR1, CCRL2, CD47, CD84, CDKN2D, CFLAR, CHMP4B, CNDP2, CYB561D1, DNAJA1, DTX3L, EMC3, FBXL5, FFAR2, GK, GNG10, GPCPD1, GYG1, IFIT3, IFNGR1, IGSF6, IL15, IQSEC1, ISG20, KDM4B, KHNYN, LAMP1, LAPTM4A, LILRA4, LMNB1, LONRF1, LTB4R, LY96, MAPK14, MARCKS, MEGF9, MSL3, NDEL1, NFKBIA, NIN, PADI3, PADI4, PAK1, PAM, PDE4B, PGK1, PLA2G4A, PSTPIP1, PTPRJ, QPCT, RNASE4, RNF13, RNF149, RNF170, RP2, SDCBP, SERPINB1, SERPING1, SGMS1, SIGLEC5, SLC11A1, SLC22A15, SLC36A1, SLC39A8, SNX10, SRGN, STBD1, TBC1D8B, TKT, TMBIM1, TNFSF13B, TPST1, TRANK1, TSPAN2, TUT7, TXN, WIPI1, ZNFX1
Column: 12864_2014_6126_MOESM9_ESM.xlsx-Additional_file_5-Unnamed_12

Paper: PMC4070558
